Paper: PMC6704639
Gene lists read by software from the paper's tables and supplementary files (Rummagene). Names were converted to human gene symbols, whatever the organism studied; row order is not kept.

Column: 13046_2019_1353_MOESM2_ESM.doc-0-Gene_name
Caption: TI-treated cells enhanced both migration and invasion of LoVo, SW480 and H446 cells (Fig. **2**)  Table S1. SW620 mass spectra data. Table S2. SW480 mass spectra data. Table S3. LoVo mass spectra data. (DOC 1293 kb)
Genes (538): LRRC47, RPL5, HMGB1, ROCK2, AP2B1, ITGB1, LTBP4, ECI1, ABRAXAS2, PRKACB, FBN2, ATP5F1B, F10, CD46, CAPNS1, STC2, DPP7, ALDH7A1, TIMP1, EEF1G, ADAM10, SUB1, SPARC, CORO1B, ATP6AP1, ANP32A, GINS3, ERP29, MAMDC2, GOLIM4, CTSA, SEC23B, IMPDH2, CHID1, CDH2, PARP1, LRPPRC, TKFC, HSPBP1, GBA1, CAND1, APLP2, EIF3L, CSE1L, ECHS1, PKM, GPC1, SIAE, FASN, EFHD2, SEMA3A, EIF3B, VAT1, GALNT1, OXCT1, ARCN1, IGSF8, DYNC1H1, XRCC4, VPS26B, IPO5, LMAN2, USP14, PSMD7, LAMA1, CCN2, PSMD11, SFPQ, APOB, RPL11, KIF5B, SOD2, FGFR1, TCOF1, ARF1, EIF2A, BTD, NID1, PTPRF, IDE, C1S, PRSS23, C3, GRWD1, ACTR2, THBS4, SRI, ARL3, ATRN, PCSK1, TWF1, UBR7, COPS4, USP7, PRMT1, RECQL, XRCC6, SEMA3B, BMP1, EIF2S3, LTBP3, CD2AP, TGOLN2, AMPD2, PFDN6, NUCLEOLIN, PAICS, TXNDC12, PTMA, C4BPB, MFAP2, MCM4, MCMBP, P4HB, LSR, RPS3, COL5A2, DCTPP1, COL3A1, CAT, TGFBI, IDH3A, CACYBP, CTSL, CCN1, MT2A, SRGN, PSMD3, CSDE1, NPTX1, NPC2, PLS3, CLSTN1, ACLY, NAXE, PSAP, OLA1, NENF, EIF3E, COPS5, MANF, FOLR1, NOLC1, TCP1, CST3, HSPD1, CCN5, GLA, IGF2R, RPL23, GNS, B2M, EIF3H, DSG2, UBE2N, GAA, HSPA5, GOLM1, TP53BP1, SRSF7, HNRNPDL, NOTCH2, SERPINB5, MFAP5, PTPRK, RRM1, EEF2, IPO9, TIMP2, NARS1, GALNT2, ANXA6, TLN1, G6PD, IGSF10, SUPT16H, HUWE1, MSLN, CS, CCT2, PSMC3, LMNB2, PTPRS, GGH, SDF4, PSMD4, PDIA3, WDR12, NAPA, FSTL3, ENOPH1, PVR, HYOU1, PRCP, FARSB, DDX59, SEMA6B, OGA, SHMT1, GLUD1, NOMO1, ADAMTS1, NRBP1, ANXA7, COL7A1, GALNT10, RUVBL1, HLA-A, DDR1, CTBS, ECPAS, FAM3C, PODXL2, CCT7, TUBB, DCTN1, SMPDL3A, UGP2, API5, FERMT2, USP39, ALPP, FTO, DHX15, SKIC3, CTSF, PXN, ACTR3, ALCAM, PRMT5, NAGA, IARS1, CHORDC1, NUDCD1, GBE1, HEXB, ECM1, SLC3A2, ICAM1, SRSF1, TPMT, CCDC146, HSP90AA1, DNASE2, COA4, CSF1, LOXL2, A2M, LIPA, G3BP1, ARSA, CCT6A, TFPI, H3C15, EML4, CSPG4, LMNB1, GM2A, PCBP1, VCL, CORO1C, CD109, CTSC, EFNA1, RACGAP1, PPA1, COL5A1, RPA1, UBA1, DPYSL2, CCT8, SEPTIN7, SLPI, C1QBP, B4GAT1, FBXO2, ARHGAP1, ANP32B, MET, CPA4, EEF1A1, MAN1B1, PAM, RBM12, SPON2, SEMA4B, CTSZ, SRSF6, DCN, FBN1, TES, NIBAN2, GOT2, FH, SUMF2, PXDN, CAP1, EGFR, FBLN1, CTSD, PMM2, CCT3, TLL1, HSP90AB1, ACACA, UGDH, RCN1, PODXL, MINPP1, EIF2B1, ANXA1, DDAH1, TIA1, TNPO1, ATP5F1A, L1CAM, LDLR, HINT1, PLAA, C1QL1, AGRN, SPINT1, NME2, DDX39B, WTAP, RPL10A, SPOCK1, SRM, PAIP1, RWDD1, PDIA4, CD151, MKI67, SHISA5, MANBA, ERAP1, GFPT1, TNFRSF21, FKBP4, NOP2, DAG1, EPDR1, TFRC, NCBP1, DDX6, MCM6, CAPZB, SEPTIN9, DDX3X, NAMPT, GCN1, PTBP1, PLOD3, SEC23A, UAP1, SEC24C, GRN, PPP1CA, HNRNPU, CDH13, LIMA1, TNC, IGFBP6, FBLN2, MAN2A1, CALR, RAC1, MTAP, NPM1, SBDS, PDCD6IP, SMOC1, MEGF8, WASHC4, PNP, CTSB, CD59, BLVRA, RAB11B, H1-5, CPNE1, BGN, ARPC2, NCKAP1, TAGLN2, HLA-C, GNG12, QSOX1, APP, UFC1, TRNT1, CCT5, LGMN, ACIN1, DTD1, DDB1, RUVBL2, HSPE1, TCERG1, EMD, SEMA3F, SPINK6, YBX1, GSPT1, SET, PSMB7, ANG, LAMA5, BCAP31, PABPC1, EPRS1, TNFRSF12A, PCOLCE, COL18A1, IGFBP5, PSMD12, LAMC1, UCHL5, AHSA1, CANT1, SERPINI1, HSPA4L, GCSH, CRIM1, IGFBP3, HSPG2, NUP37, EEF1A2, COPA, COL12A1, PRDX4, ARPC4, RNASET2, PTPN11, EPHB4, CNPY2, EIF2S1, SEMA3C, CAD, ETF1, CLU, TPT1, RNASE4, LAMB2, SEMA7A, FKBP3, MAPK14, NAP1L4, PCSK9, GMPS, LYPD3, CAPG, VIM, DDX17, SMC3, EIF3M, XPO1, SYNCRIP, NAP1L1, PPIB, BCAM, FAT1, MMP2, LRP1, DDX1, ULBP2, PLOD1, COPB2, ANTXR1, CALM1, EIF4A1, HARS1, CD55, LGALS3BP, CFB, FKBP9, LAMB1, ROBO1, CNN3, NAA15, EXTL2, PLIN3, IQGAP1, LUM, COL4A2, RPSA, PITPNB, DKK1, STXBP1, NUCB1, OLFM1, C19orf33, SHTN1, AKR7A2, PLBD2, FUCA2, CCT4, IFI30, DLD, SVEP1, C1R, KARS1, MCAM, HNRNPL, CADM1, IGFBP7, TXNDC5, GLG1, VARS1, RAN, TRIM28, ARRB1, NID2, FSTL1, MCM2, CD44, PRKCSH, HEXA, LUC7L2, PLXNB2, PRNP, MYDGF, IGFBP4, TWSG1, LRP8, STMN1, MDH2, SCFD1, EIF3I, LTBP1, SND1, SUGT1, PSMB6, THRAP3, ARPC1B, EFEMP1, AARS1, HAT1

Column: 13046_2019_1353_MOESM2_ESM.doc-1-Gene_name
Genes (171): HNRNPDL, RPS3, THBS1, RPL4, MRC2, TOP2A, RPS3A, SDHA, LASP1, SRSF6, GLOD4, RPL26L1, SDC4, LRSAM1, G3BP1, PRKAG1, PRTFDC1, RNMT, PPP1R14B, NEDD8, TP53BP1, HSPH1, RPS10, COL5A1, SUB1, XRN2, F10, FN1, SLC3A2, HLA-C, CPA4, NUCLEOLIN, PSAT1, SRSF1, SOD2, LAMB2, LDHB, DEK, THBS4, FOLR1, CAPRIN1, EGFR, RPL10A, STAM, ABRACL, SHISA5, RPS25, RPS6, EIF3C, ATP5F1A, AOC2, GLG1, PGD, SF1, PTMA, TNXB, IL1RAP, CPS1, WASHC4, RBBP4, TFRC, MAD1L1, STMN1, EWSR1, DCD, UBQLN1, SERPINE1, COL12A1, RPS9, PCBD1, C3, LRP1, UBE2D2, RPL11, RPL34, H1-5, ILK, EIF1AX, SERPINI1, RPS8, PTGES3, MCM4, RPL6, MDK, CNBP, AHNAK, LMAN2, FHL1, IDI1, VNN1, COL1A1, SOD1, SUPT16H, B2M, EFTUD2, MOB1A, COL6A3, PPP5C, PDCD5, ANXA11, CTSL, PSMB3, CNTN1, UBE2I, TJP2, RAE1, PPM1G, ROBO1, PRDX3, FBN2, RPS4X, TGFBI, BASP1, CCAR1, S100A7, CXCL1, HPF1, CAT, DSG2, MCM6, SPINK6, NCAM1, QNG1, ARL3, DCK, RPS2, IGLL5, UBR4, CCN1, DCN, CSF1, PLCH1, GDF15, ANXA7, RPL18, MYDGF, SEMA6B, PRPF8, SASH1, ECH1, ABRAXAS2, MARCKSL1, HUWE1, PAPLN, EIF5A, COA4, RAP1B, IARS1, RGN, ACTG1, HMGB1, IGFBP7, HMGB2, DNAJC7, RABGGTB, ANP32B, ANXA4, RPS19, ELOB, RPS5, PABPC1, SRSF7, NPM1, HMGN1, ANXA6, MMP1, NT5DC1, PCNA, ATP5F1B, SYNCRIP, KLC1
